Gene lists read by software from the paper's tables and supplementary files (Rummagene). Names were converted to human gene symbols, whatever the organism studied; row order is not kept.

Genes (71): CD44, ASCL2, CDKN2A, CLDN1, NRCAM, MYB, ADCY6, EDN1, ADCY3, MET, CCND1, ADCY9, NEDD9, LEF1, EPHB3, JAG1, AXIN2, PPARD, FOSL1, BMI1, YAP1, SUZ12, BCL2L2, MYC, TIAM1, SMC3, S100A4, HES1, DNMT1, BAMBI, PDE4B, TCF4, ENC1, ADAM10, HNF1A, ADCY7, LGR5, MMP7, EPHB2, EGFR, PDE4A, TNC, ARMCX1, PLAU, SOX9, ABCB1, VEGFA, L1CAM, ADCY2, SRSF3, NOS2, CAMK2A, BMP4, GAST, BIRC5, ID2, PLAUR, NOTCH2, EFNB1, FSCN1, DKK4, DKK1, PLCG1, SGK1, S100A6, ADCY5, CDX1, PDE4C, CALM1, LAMC2, ADCY4
Column: Table_2.XLSX-supplementary2-Ensembl_ID; Table_1.XLSX-supplementary1-Ensembl_ID
Caption: FEX were more modest decreased in association with increasing CHRM1 levels (Figure 3 and **Supplementary Table 2**)  Click here for additional data file

Paper: PMC8966224
